Paper: PMC13753672 (part 13 of 61)
Source: Rummagene, which extracts columns of genes from supplementary tables. Genes are given as human symbols even where the study used another organism, and not in the table's order.

Column: PTR-40-6154-s001.xlsx-Sheet1-Unnamed_34
Genes (2099): GPC1, PHETA1, MCM3, CHCHD2, MPI, PEPD, TOMM5, RNF220, NDUFS6, TMEM109, NAT9, SSR4, ZC3H12A, GTPBP6, CORO1B, RBM38, HSD3B7, MYD88, PIM1, PDCD2L, RING1, GRN, UBB, UQCRFS1, NAPA, POLDIP2, SAMM50, COA8, ID2, MAPKAPK3, MCM2, DNASE2, MOCS3, TINAGL1, ALAS1, NOC2L, ZMYND19, SLC39A11, NNMT, PSMC3, SLC25A25, SEPTIN4, NTMT1, UQCRH, RPS19BP1, FAM180A, TEDC2, CCDC12, MRPS14, ATG4D, TRMT44, DRC9, STRIP1, ALDH3B1, RPL8, FANCG, GCHFR, SERP2, CEBPB, NAA38, RPS8, SLC22A23, IRS2, GADD45GIP1, POLR2L, MRPS11, SPTBN4, NDUFC2, MRPL12, DUSP28, PINK1, PRKRIP1, CD300A, FRMD8, LIPE, KLC4, RAVER1, FZR1, POLD1, GSTA5, DUSP1, CGREF1, SLC16A11, NKIRAS2, EMC6, LRRC14, LRRC8D, TMEM86A, SPRR2B, CDK1, LDLRAP1, IL16, EIF3G, ID1, TMEM121, NFKBIB, SDF4, LOXL1, S100A4, DDX39B, XAB2, PSAP, TCIRG1, EPHX1, TIMM29, TAF10, UXT, AHCY, SPAG4, STARD5, BRMS1, SIVA1, RACK1, LCN2, TMEM208, TXN2, EIF3F, SLC66A2, CCR1, MYBBP1A, ANKRD9, MCM10, PXMP2, VPS51, ATG4B, AMPD3, KEAP1, MRPS28, GTF2H5, ATP6V1B2, POLR2H, ABTB1, SLC11A2, UCP2, DNAJB13, NECTIN2, RPL11, RAB43, DCTPP1, PDE2A, ALDH2, CDK5, PHC2, EIF2B5, ADPRS, SLC35E4, CARD14, NGF, ENDOG, TFPT, GALNS, FBXO21, TBC1D2, PIN1, HMGA1, NELFE, MYDGF, EMILIN2, SLC25A3, FMNL3, NHP2, POLR2F, DUSP9, MARK1, CDK4, TJAP1, CDC6, PTH1R, C1QTNF1, RAB5IF, GATD1, CACNB3, SLC33A2, LENG9, NSMCE1, FOSL1, ALG3, RAPGEF5, PARVB, HLF, XKR5, CAD, LIF, ATOH8, MRPL14, TMEM101, PRRX2, NCAPH2, TKFC, RNASEK, RAMP3, KRT80, POLR2G, POLR1C, COMMD9, GSTO1, ACOT8, ACOD1, VMA12, MRPL17, MMP8, TYSND1, YRDC, HAX1, COQ6, CYFIP2, ESPL1, SOCS3, PRTG, SCO2, FBXO6, FAAP100, DHX37, FAM89B, TNFRSF12A, CHPF2, TXNL4A, AAAS, SF3A2, TNS4, TFAP4, FBXO2, CHCHD4, PARL, SARS2, PRDX1, FDXR, COPS6, TMEM50B, MCM6, ROGDI, MRPL28, CDCA4, ABHD11, RPAP1, DPP3, DUS2, POLR2C, ZXDA, VPS33A, FAM110A, MIEF2, NDUFS3, SNX8, PSMC5, PSMA5, TSEN54, GNL1, PKN3, PRSS36, TWIST2, TSEN34, FAM53A, RRP36, TMEM160, ABCC4, NFATC2IP, TMEM223, ACADS, PUF60, RAB34, RFC5, TYMS, PIP4K2C, LSM7, AMFR, IMP4, DHX34, RAE1, PDE1B, RPLP2, TUT1, CSF2RB, ZSWIM4, BLOC1S4, B3GALT4, COX14, DMTN, TBCC, TOMM7, PNPO, WDR89, TSPO, NLE1, PTP4A3, PLCD3, NDUFA8, ACO2, NOL6, MTARC2, SNRNP40, BAG1, MOCS1, TMEM120A, AKR1A1, RBX1, TMEM185B, TOP3A, RHPN1, MCRS1, GFOD2, AIMP2, NPHP4, PPIH, TRIM47, BPGM, FGD3, TSSC4, CHCHD1, GEMIN7, SSC4D, MED18, ADI1, ADRM1, SLC39A4, CDC25B, ANKS1A, OLFM1, MOCOS, ENKD1, RAB24, SLC35B2, SUOX, TSPAN5, IFT27, ZMAT5, ELOF1, GAA, MANBAL, ALG1, TMEM238, HSPB8, TRADD, GLRX5, PARP10, STOM, YBEY, FANCE, HTRA2, DOHH, SLC38A7, SMG5, H2AZ1, EMC8, CCDC22, OXLD1, HEY1, DTX4, CISD3, MRPL36, ATP6V0C, MRPS26, WRAP53, COPRS, LRRC41, RPP25L, PTTG1IP, APEX1, RPS19, MTFR1L, COG8, MMP3, TRIR, DLK2, SSTR5, GNPTG, SPHK2, ADPRH, AQP5, NT5M, CLPB, B9D2, POLR1E, PTRH1, DUOXA1, HASPIN, ATP5F1E, WTIP, DAND5, DUSP4, ANAPC7, PRDX6, RCE1, PSMD2, CLDN15, SLC43A3, AQP3, PPDPF, LRFN4, DCXR, NDUFA9, DNAJC11, PRADC1, YKT6, DHX30, PLB1, IBA57, HMOX1, CYB561D2, STEAP1, TTYH2, AP5S1, MROH1, DPCD, CNPY2, VPS11, HDAC6, TESMIN, BOK, PEBP1, MAF1, RAB37, ZSWIM8, SDHC, SLC25A19, EEF1B2, PLEKHM2, FASTKD4, TIGIT, MRPS18A, SLC25A34, ORAI1, INTS5, LAMP1, PLCB2, FADD, COG1, AMPD2, MAPKAPK2, TBC1D10B, TOR2A, PSMB6, GSR, PDK4, SOCS1, RITA1, GEMIN5, AIP, SDHAF1, LIMK2, FARSA, ENTPD6, INTS7, IVD, TTC39C, IFRD2, TIMM22, CYB5A, ABCC1, APBA3, COPS9, USP20, A4GALT, BIRC5, TONSL, SDC1, EXTL3, TMEM79, DYRK3, SERPINE1, RPS6KA1, MKNK2, PSMG1, MAB21L3, PYM1, UBE3D, EARS2, HDDC3, ATP5PD, SUDS3, CHAF1A, SUCLG1, TRMT2A, GJB4, NADK, REX1BD, TIMP4, FEM1A, MIGA2, ARHGAP22, CCDC85B, ITPRIP, APEH, PEF1, MSTO1, GDNF, NUDT1, GPRC5A, TCF19, FABP4, MTIF3, TSPAN4, UBTD1, TMEM147, GPR137B, ELFN1, POR, MED29, CLPTM1L, NCKIPSD, DRAP1, PGP, GCH1, DCTN3, PMF1, MRPL43, SRSF9, TNFSF9, NDUFA7, CYP26B1, PARK7, FANCA, RANGAP1, CUEDC2, ANKMY1, TOGARAM2, ITGB1BP1, PHLDA3, KCTD2, GTPBP3, MIEN1, HIGD2A, SPSB2, ACADVL, BDKRB2, TLNRD1, BATF3, RND2, CENPM, LRWD1, MYO1H, DEDD2, SUMF2, SLC15A3, RPS13, SNRPG, EEF1G, EIF1B, E2F1, POLR2J, MPG, REPIN1, SMU1, THBD, IGFBP4, MBD3, LRRC59, IL12RB1, PGD, BCAT2, SNRNP35, UAP1L1, DDX49, HSPA1A, PROCR, MLST8, KAT2A, DDX28, OGFR, H4C9, MECR, INTS11, ZSWIM7, NUBP2, IL4R, NDUFAF3, TUFM, SMYD3, ARV1, TTLL12, WASHC1, PSMD5, LRRC73, DHRS7B, SLC25A5, NOSIP, GART, GCLC, TBC1D13, MRPL55, EIF3B, MAD2L2, NUP85, ETS2, DERPC, GABARAPL2, FGFR3, WDR4, KCNAB2, DGCR6, RPL35A, TMPRSS6, PEX6, MAP4K1, DDX41, IER3, STX6, RBFA, RDM1, COQ9, BOD1, LEMD2, UROD, WFDC3, RFC3, ALDH3A1, AUP1, NR2C2AP, NPR1, GTF3A, EFTUD2, MRPL57, ATOX1, TSEN2, CLN8, GSTM1, CD72, SLC22A5, OGFOD3, EDEM2, HROB, CDK5RAP3, NDUFA13, NDUFB6, CNBD2, EML3, NUP93, NDUFB4, HFE, RPL41, NPAS1, SLC16A5, PMM1, UBAC2, GSDMD, PSMD8, DHPS, FRAT2, PRSS16, NFKBIA, PFDN6, TPST2, KLHL25, FAM220A, RELT, TDP1, SHANK2, NIP7, PPCS, NPRL3, NPHS1, NDUFAB1, HSD17B10, ATP13A1, PSMB7, NDUFA2, POLR1B, NCLN, ABCC3, M1AP, CTSB, DEPDC7, CTDP1, GPATCH3, FOXF2, SORD, PTGES, NUBP1, RNF157, WDR62, TBKBP1, GATD3, RRP12, PLET1, NOP16, PLPP2, PAM16, NPLOC4, GPX4, NME6, TMEM119, NUP188, SAA1, BORCS5, H6PD, NAPRT, UQCC5, C1QBP, DCPS, VNN1, MRPS34, ORAI3, GALK1, ATG9B, ASB6, TNFRSF9, CERK, YIPF1, CDCA5, VAT1, TP53, ABHD12, ADSL, CHMP6, GDE1, BLOC1S3, U2AF2, FEN1, XDH, TIGD3, MPC2, LSM4, RBM19, TMEM198, SYNGR1, SLC48A1, PI4KB, WBP1, EIF1AD, TIMM10, INTS3, COA7, MAN2B1, APRT, ISYNA1, RECQL5, LIPT2, PRMT1, EPHX2, PSMD9, PARD6A, PIK3R5, SPC24, DHX8, GRHL2, RNH1, SHMT1, ZNF394, NCBP1, ANAPC11, N4BP3, NCDN, ZFPM1, NOS2, NRDE2, PSME2, ORMDL3, B3GALT6, TRAPPC4, DPM3, PWP2, CTSW, GNGT2, CTC1, TTC36, LARP6, GALNT11, SYNGR4, SLC37A4, LSM2, BIN3, GCN1, TMEM222, PLK3, TBC1D17, ADGRB2, EEPD1, STOML2, EEF1AKMT4, FLYWCH1, ZBTB17, U2AF1L4, SLC20A2, TREM2, ATP5F1D, PNPLA2, GET3, HEMK1, LIG1, BAG6, PLAUR, FNDC9, RBM42, VRK3, ZDHHC12, LTBR, NEURL2, CIB1, LRG1, GUSB, POLR2I, SSTR4, UBL7, PPP1R12C, SLC66A1, PML, GPN1, ANTKMT, URM1, SLCO4A1, TMC6, DDX56, DPEP1, PIMREG, GDF5, DRG1, NYX, OVCA2, GRHL1, ANGEL1, MYBL2, PPM1G, PGAM5, POMGNT1, THTPA, SCRN2, NDUFB7, IL33R, ALDH16A1, PLEKHO1, RCL1, KDM8, PIDD1, GYPC, CDK2AP2, EGLN2, NDUFB11, COX6B1, NHEJ1, SSNA1, POLR1A, RECQL4, ZNRD2, PTPMT1, SLC25A33, EIF5A, MEPCE, TRIM28, COX19, ELP5, BRME1, DUSP12, NOC4L, PADI2, VPS16, PIGO, TMEM177, EME1, GPN2, ALKBH2, HGH1, CBR1, MEP1A, BYSL, RNF187, ALYREF, EXOC3L4, TIMM8B, CDA, SIN3B, PET100, RPL36, LRP10, HINT1, MCAT, CRLF1, H2AJ, EIF3K, ATG101, MOB2, NEURL3, FPGS, CD14, MAP1LC3B, SNRPD2, DNPH1, SLC39A7, SMIM7, TARS2, PYCR2, CDKN2D, TMEM53, FGFR1, CDT1, TEN1, CHTF8, IFI30, OAZ1, RAD54L, PSMG3, PELO, ZBTB45, KRT16, PPIE, NR1D1, SLC39A3, PHOSPHO1, DPH2, PITPNM1, ATP8B3, WDR45, NDUFB1, HYOU1, VGF, PSCA, PTGS1, EDF1, ATP5MF, ARL2, FIS1, TMEM176A, ACCSL, ARHGAP45, USP5, PPP4C, NANS, EVA1C, NMNAT3, TSPAN11, RAB20, FAIM2, ORM2, DHDDS, GBA1, CARD19, SLC15A4, ACSBG1, UBA1, SLC35B1, SDF2L1, ASF1B, RPS11, NRXN2, BUD23, INO80B, NDUFAF6, CST3, EIF3D, ATP6V0D1, KHK, CCDC86, UQCR10, FXN, ABHD4, FBXO44, EIF3I, ATP5MC1, PSMD4, MRI1, NFKBIL1, ECH1, GPR137, TAF1C, PFKFB4, RTF2, DUT, UBOX5, SCARB1, FDX2, CTSA, MRPL53, DPH3, SMDT1, URGCP, TNFRSF1B, PNKP, ARC, MUS81, PSMC4, COMMD2, NOP2, ACOT1, MED27, SGCA, CHTF18, MVB12A, RCC1, SELENOH, TKT, SPNS1, MGST2, CYTH2, DMAC2, NDUFS2, CD320, ATG13, RHEBL1, SLC12A9, UFC1, CCT3, RBBP4, SAT1, RPL14, RNASEH2C, EIF2D, PYCR3, ELP6, TESK1, SLC2A8, PPP1R35, GLE1, TBL3, UQCR11, CADM4, DARS2, PPP2R1A, RNASEH2A, VSIR, PNKD, PDXK, ZBTB48, RAN, RPS3, CDC20, GGA2, CDCA8, UQCRQ, CDC34, SIRAL1, MLYCD, NUDT8, S100A3, JMJD7, MRM2, NDUFB9, KRT17, AIFM2, NOP10, PPP1R37, SAYSD1, BAP1, PSMB5, AEN, PRMT7, SEC13, RPL27A, TIMM13, COQ7, TEAD2, SLC19A1, TBCB, UQCC3, FGF21, ABHD8, SMOX, PIH1D1, SNAPC2, RAB31, RMND5B, TUBGCP6, MED28, SPSB1, MRPS6, SBF1, PKIG, RCC2, TRMT1, VPS72, CCN5, LETM1, ZFAND2A, LSM3, MRPS12, PLEKHM1, EIPR1, SPHK1, HDHD3, NMRAL1, SGF29, SLC25A44, GPANK1, GREB1, RND1, BDKRB1, POLA2, PRPF19, MCM7, SCRIB, MFGE8, THAP7, MRPS27, CYC1, ROMO1, PCBD2, JRK, WDR46, SLC20A1, CDPF1, WDR91, MCTS2, KANSL2, YJEFN3, AP5Z1, AOPEP, POLRMT, SRRD, PPP1CA, SMG9, RENBP, ROM1, TOMM22, FITM2, HMBS, AARSD1, SBK1, SLC16A13, COA3, PEX5, CCL8, DDT, PEX11A, HINT2, PAQR7, THOC6, GUK1, COX4I1, RPA1, FBXL15, ETHE1, SPOUT1, COX5A, DPM2, PUS1, YARS1, CMC2, RDH13, DNAAF5, SEC61B, MRPL45, CAMP, NUP62, DTWD1, UBC, SH2B2, DDX23, SPSB3, TWNK, RTN2, WDR74, ATP5MC2, CRACR2B, CCL5, RPAIN, RPL9, PSMB10, ALAD, SREBF1, MPV17L2, PRR7, ERAL1, MRPL4, CMTM5, MRPL22, HMGXB3, HS1BP3, ZBTB3, KIFC3, EHD1, TUBG1, RPS27, RPS28, CAPG, ABT1, ATP6V0E2, TLCD2, EIF4A3, TOR1A, LRRC4B, RPS18, STK11IP, NDUFB2, RTEL1, ABHD1, DNAAF2, ZPR1, DNAH6, MFSD12, MOAP1, OTUB1, GFI1B, LTBP1, TRAPPC5, FAM221B, GET4, CHAF1B, UBE2G2, MAD1L1, SAE1, KRT8, HMGCL, RNF10, COMMD4, RHOD, MRPS18B, UBXN6, MLANA, EDC3, NDUFS8, PAFAH2, SLX9, AGAP3, PANX1, SARM1, HAUS4, MCM5, TSR3, STRA6, COXFA4, TM2D2, SOD1, RPS27L, SLC61A1, METTL26, PDCD2, NR1I3, ORAI2, POP7, CHST4, SMARCB1, ATP5MC3, RNASE1, MED11, SBNO2, MRPL58, SLC45A3, CCDC51, SLC43A2, MRPL54, MAP2K3, ACTR5, ATP5PO, POLR1D, SYN1, TOMM6, TRUB2, TIMM50, GSTA4, ASL, FBXW8, CD63, RETSAT, HAUS5, GIPC2, POLR2A, CXXC1, PRUNE1, ABCF2, TSKU, SHKBP1, CXCL1, PCIF1, CRELD2, CTSZ, BAX, BCL2L13, TBCD, HRH1, HDAC5, NME2, IL36G, NKAIN1, EHMT2, SLC10A6, ARHGAP44, KATNB1, SEMA4A, NT5DC2, LRRC71, LGR6, MREG, PES1, FTH1, CSF1R, RPS6KA4, PHAF1, TNXB, NDUFA10, NINJ1, BANF1, DIPK1C, PEMT, SLCO2A1, PPP1R16A, SLC35H1, DRG2, MCRIP2, GTSE1, MTHFD1, PTCD1, GDPD1, ANGPTL4, TXNRD1, SMCO4, DUS3L, KLHDC4, NEU1, UNC119B, RBKS, ATP5ME, MTA2, SHMT2, CTU1, ACY1, ZSCAN25, DYNC2I2, HOMER3, KRT76, HMGCS2, TRIM27, TIGD5, GLUL, RAB1B, MRPL11, CUTA, PTPA, IQGAP3, CHID1, PSMG4, GTF2H4, HAGH, WDR93, HYAL2, THAP4, TMEM203, CCR7, OMP, C2CD2L, NDUFA3, EXOG, HMCN2, BCL2L1, HPS6, MUL1, EID2, POLR2E, NECTIN1, DDX39A, P2RY2, NCAPD2, ADSS1, ATF6B, ID3, PLEKHG6, MARS1, TAB1, SF3B4, BAMBI, HSPE1, EMC10, KIFC1, PRDX5, SCAND1, SMIM12, BABAM1, NADSYN1, RMI2, BRF2, GRK2, OIT3, NXN, H4C8, CD300LB, EEF2, MYO16, AHSA1, PSMD3, L3MBTL2, GPAT4, UPP1, BRI3, AMDHD2, ALPL, MICOS10, RBM15B, HEXA, USE1, QRSL1, MFSD1, KLHL21, GCAT, TALDO1, AUNIP, TNFRSF1A, NUDT22, HAUS8, MAP1LC3A, METRNL, GLMP, AKT2, NDUFAF8, FKBP4, TSFM, UPK3BL1, LTBP3, CYP2U1, SART3, MED8, THOC5, THOP1, RAD51, LRP4, PLIN3, GSTA2, MEAK7, TMEM192, PCBP1, MFSD11, RPUSD3, AURKB, SNRPB, ZFTRAF1, MON1A, DMAP1, IER5, GTF3C5, RXRB, TAF6, ADAT3, RGL2, CLPP, VPS37B, AP1S1, TINF2, ELAC2, DET1, AICDA, S100A6, DHRS13, SLC37A2, SDHD, TMCO4, CCNO, ABCB6, NOP9, EXOSC2, TRMT61A, DHX16, GORASP1, TEDC1, SUV39H1, RPS21, ADAMTS7, ACSF3, UBE2T, MRPL44, LAMTOR1, MYL6B, TRMT61B, SLC27A4, RPL37A, RIOX1, TM2D3, ABI3, SHLD1, FANCC, TRAIP, CALR3, EOLA1, PPAN, GNB1L, RPS15A, QTRT1, RIPK3, DNMT3L, ABHD17A, TOMM40L, TYW1, GPS1, TMEM143, CCDC124, PIM3, COMMD5, PLBD2, DDIT4, MRPS30, LAMTOR4, ERCC2, STUB1, WDR83OS, CDC45, PHF7, GCLM, MTX1, PPA1, OTUD3, TNFRSF21, NME1, CIAPIN1, SMIM20, SENP3, CD68, RABAC1, GRPEL1, ST3GAL3, MRPL52, PTGES2, ATP6V1F, INHBB, MEA1, UBE2S, TMEM176B, IGHMBP2, TWF2, CSTB, OGDH, RPA2, FOLR1, MGAT4B, ATAD3A, CLUH, GPAA1, AP2S1, UNC45A, UQCRC1, PLIN4, ARMC5, EIF6, POLD2, RPL19, CPSF1, RPS29, TXNRD2, RNF183, DGAT1, JUNB, SIL1, MRTO4, PDRG1, ITPA, CPTP, GNPDA1, SNF8, RPS10, IER5L, MRPS24, ALS2CL, HIP1, PGPEP1, CELA1, PPIA, NSMCE4A, KRT5, DDRGK1, MRPL51, SRXN1, PRKAR1B, NAGPA, AP3S2, RNPEP, EFNA1, AVPI1, SAP30L, OGFOD2, OBSCN, SQSTM1, PSMB1, H2AZ2, GSS, SLC6A7, RPLP0, LGALS3, DGKZ, FCSK, SLC40A1, DUSP3, ATIC, INTS1, TRIP6, ITGB7, DGAT2, BBLN, DUS1L, WDR90, KTI12, NDUFV1, CCDC107, TMEM256, METTL13, PPARG, IL4I1, SBSN, BRICD5, PRPF31, GABARAPL1, POC1A, CNPY3, BCKDHA, LAPTM4B, CHPF, COX7A2L, ARMC6, VARS1, EIF2B4, ISCU, TBC1D7, WDR5, ATP1A1, GINS2, SGSM3, ANKRD54, ABCC2, BOLA1, CTSL, CREG1, MRPS21, PGS1, ITGB2, SWSAP1, PPARD, GSTA1, RPL18, CREB3, GRTP1, MINDY1, CKS1B, PPP1R14B, COASY, MRPL34, SLC4A8, DTNBP1, GLA, ATP5MG, DCAF15, TK1, EPS8L2, KLHL30, CIAO3, BCKDK, SERGEF, ITGA3, TRAPPC2L, TMED1, CCNF, BOP1, ASGR1, SOD2, SEC61G, F8A1, ATP23, UFSP1, ALOXE3, IL1A, PALD1, RPS15, ALKBH4, PRKAG1, SMPD2, FLCN, FNDC10, SPR, MTFP1, PLA2G6, ATG16L1, CTU2, METTL22, NELFB, EEIG1, TMEM141, INPPL1, LRRC61, KLC2, CISD1, CIAO1, CDK9, TAMM41, PSMB3, SLC35E3, HP, VWF, ESRRA, GEMIN4, USH1G, NOB1, MRPL2, PGAM2, ASIC1, ANGPT2, TMEM14C, COL7A1, SYN2, COX5B, NUP35, RPS16, WIPI2, CDC42SE1, TIMMDC1, ENTPD5, VAMP8, LCMT2, FBXW5, YJU2, XPNPEP1, MRPL10, NOA1, CDK20, TMEM38A, ZC3HC1, IMP3, U2AF1, LZTS2, AP2A1, CLBA1, C12orf57, KLK6, SLC25A10, NUDT14, PLIN2, BCL2L15, EPPK1, SLC5A6, OSER1, UCKL1, BLVRB, CNDP2, AK1, SLC11A1, FGFBP1, KIF22, HOOK2, CDCA7, COMMD1, GRAP, GRK6, SYS1, CTSD, LAMC2, WDR55, USP39, TMED9, ESD, GFUS, WDR73, PPT2, CCAR2, GTPBP1, ACAA2, CENPS, SRP14, RPS14, GOT2, SLC35F6, CLPTM1, SMYD4, TMEM134, ATP6AP1, UHRF1, SPG21, P2RX7, GSTP1, TMEM132A, TAF6L, ENDOU, CSRNP1, RHPN2, CDH24, SAPCD2, RNF40, EEF1AKMT1, RPL27, SAC3D1, RAP1GAP, SYMPK, ADCK5, MLX, TFIP11, ALKBH7, MAFF, SDHB, NEIL1, OPA3, ARFGAP2, RPL12, ZNHIT2, PHF5A, MED24, TRIM63, PPP1R11, NDUFA11, POLG, RRP7A, NUDT9, TOM1, VAC14, DPH1, MBP, CTNNBL1, AAMP, SRM, GAREM2, GRWD1, DHRS3, PPIL1, HMCES, ZDHHC7, CTBP1, TRABD, VPS26C, COX10, GPR19, FLYWCH2, CLCN7, RRM2, RGS12, CHRAC1, TUBA4A, ARPC4, TATDN2, NAA10, KCTD13, KRT81, TOMM40, SRPRB, LANCL1, SEPHS2, COX7A2, CBR3, PTGDS, POLL, GSTO2, MMP10, TUBB, RTN4IP1, WDR45B, METRN, NQO1, GSDME, MAP2K2, FOXRED1, INSYN1, MRPS23, COQ4, ST6GALNAC4, COMTD1, LMNB2, TARBP2, ALDH9A1, FUCA1, NR1H3, DDX54, NDUFC1, TYRO3, SMG8, ZC3H10, IPO4, DBP, NXT1, TRAF1, IMPDH2, NR2F6, HRAS, PRDX2, EEF1D, SLC35A4, RPP21, MRPL37, SNX11, RCC1L, HRCT1, CCDC184, MMD, NPM3, CLTA, TIMM10B, CCT7, WRAP73, LSM1, LYPLA2, MED22, WDR81, ENGASE, RFC2, AAR2, DPP7, LAMTOR5, BCAR3, RETREG2, TMEM205, PSTPIP1, CDIPT, ATP6V0B, CSRNP2, SNAP47, MTG1, TMEM158, EFNA4, MRPL27, LY6S, CFAP161, TPGS1, POLDIP3, PRKCSH, SNRNP25, ABCF3, CPT1A, FUT7, GNB2, CFB, SHQ1, TECTA, GFER, SLC52A2, BLOC1S2, PITPNM2, TIMELESS, PHB1, SLC1A2, FMC1, BUB3, BET1L, BIN1, ETFB, SCAMP3, TMEM179, TUBD1, AARS2, SLC25A20, RPL13A, SDC4, HSD17B8, UBALD2, ZNHIT3, AURKAIP1, DTYMK, PGLS, SAA2, BAD, FAU, USP50, MICU1, HSPBAP1, SF3B5, RCAN1, GMPPB, RFC4, CHMP1A, NEDD8, ANAPC15, BOLA2, YIF1B, NBL1, VPS25, SLC10A3, WDR18, EN1, HSPBP1, CD151, PARS2, MAD2L1BP, LIN37, GALK2, MMP13, RPL28, THEM6, ADCK1, NDUFB8, MAP3K11, GCDH, HEXB, PIGV, RRP9, ATG2A, EXOSC4, TOR4A, IL18RAP, PHLDA1, BST2, CCNE1, MSMP, NDUFS7, CCM2, DNAJC12, DMKN, GCSH, TAFA5, ERH, UBE2O, POP5, TUBA1B, TRMO, MRPL3, SPG7, FTL, ATP5F1B, AMIGO1, UBA52, NOMO1, UCK1, WDR25, ADORA2B, WDR24, PDXP, SLC8B1, PELP1, AOC1, MXD3, EPN3, DDB1, TOMM20, WDR54, TRAF2, SLC25A39, CHCHD6, JAGN1, TNFAIP2, PSMD13, CHD1L, USF1, SQOR, DIPK1B, HPDL, MRPL16, RPS20, PSMC2, NELFCD, ATP13A2, TACO1, RHBDD3, PITHD1, HSDL1, MTG2, GSTA3, PRPSAP1, MRPL20, MIF, CPSF4, EEFSEC, UMPS, RHOBTB2, DAP3, NUDT6, DEF8, FSD1, SNX17, DAPK3, VPS18, SLPI, ASPSCR1, FBXL6, TMT1B, IRF2BP1, DOLK, KPTN, DOK1, TMEM202, MRPL38, MRGPRE, EXOSC5, MRPS16, RRAD, DBNL, EIF1, MRPS7, NOL9, MDH2, NUDT16L1, RASL11A, RPL7L1, PEX16, ECSIT, OSGIN1, SNTA1, PTPRN, RPL32, TYMP, ESS2, ARHGEF10L, RPLP1, PSMB4, CMSS1, NIT2, IL17RC, TMEM242, DHODH, RUVBL2, SLC26A6, DHX35, BOLA3, RPS5, CD93, NSL1, FAM174C, PPM1F, DDOST, OGG1, PPP6R1, TMEM98, UQCC2, RPL39, SELP, DUSP2, NAPSA, TAX1BP3, SUMO3, ADA, MRM3, OGDHL, PSMA7, NME3, RANBP3

Column: PTR-40-6154-s001.xlsx-Sheet1-Unnamed_36
Genes (1783): DDIT4, ZC3H3, NBL1, NME3, ARL2, EDC4, DDX54, SRP68, SCG2, KRT8, WDR27, CSTB, DRG2, RAD51D, EIF6, DNPH1, SLC35E4, SCO2, POP5, PACS2, ITIH4, HAVCR2, DCPS, ABCC2, CCL17, CLBA1, UNG, DDX47, OTOG, PLIN2, ALKBH7, RPL13, FXN, ADAT2, HIVEP2, LAMP1, ACOX2, PARP6, RDM1, BAG1, TRMT1, RENBP, NFKBIL1, DCAF15, SLC16A6, SIN3B, SMIM26, NADSYN1, GFRA1, SERGEF, DMTN, PRAM1, PTPMT1, GTF3A, CTDP1, MINDY1, ASS1, COPRS, HSDL1, AIG1, ARF1, PARD6B, ICA1, ABI3, CEBPB, MRPS18B, COX14, PES1, CARD14, PCDHA9, MMP13, PSMB9, TREML4, BLOC1S4, PCBD2, SCAMP3, MANF, CCNO, PMF1, WFDC3, KAT2A, DHX30, GORASP1, TOLLIP, IL17RC, PLB1, PLEKHA6, TTC39C, ATP6V1D, SVOP, RPS19BP1, DOK1, SLC25A39, RPL32, PIK3C2B, ICAM1, MRPS30, SLC11A2, TMPPE, MNT, TFAP4, IRF1, DUSP3, CHID1, NDUFS3, RAB3IL1, ATP6V1B2, MAN2B1, MYO7A, SRGAP1, NSMCE1, IGSF9B, WDR5, PYCR2, CTSL, COL14A1, PLEKHG5, RPS27, PGAM2, ABR, MEF2D, GYG1, SLC8B1, RPS19, AGA, ACAA2, MRPL2, GSDMD, ADPRS, RRP9, UMPS, ZNRD2, ING5, SGPL1, MTHFD2, NELFE, FRAT2, LGR6, ZSWIM7, TSC1, PPT2, MED11, SOD2, POLR2C, CADM4, RRN3, LANCL1, GAR1, FDXR, LGMN, HMCN2, RHOV, TMEM192, RPS5, ABTB2, MRPS5, AARS2, SMDT1, CGN, PKDCC, FAM76A, UBE2J2, IMP4, EPPK1, SDSL, RCL1, SYNGR1, AP4M1, KHK, KAT14, CLPTM1, XYLB, U2AF1, SYMPK, GPAT3, POLR2E, ACSL1, TMEM11, SF3A1, DGKD, RAN, SELP, ABCB6, BAMBI, ARHGEF4, FMC1, SLCO4A1, GPR137B, AAAS, PARS2, NT5DC2, GSTA3, MMP8, KARS1, H3-3B, URB1, GSTO1, LRRC8B, FKBP4, EEF1G, RPL10A, ALDH9A1, WDR83OS, LCN2, OSTF1, GCLC, FBL, UPK3BL1, MOCOS, NAGPA, PRTG, EEPD1, QRSL1, POLR3A, MRPL16, GUK1, ZFAND2A, INSYN1, NOP53, YARS1, CNPY2, MRPL4, SARAF, ITGB5, CNDP2, H3C13, CHCHD4, LSM4, USP22, ATP8A2, TEF, NECTIN1, FAF1, P2RY2, ZC3HC1, TCTN3, METTL13, METRNL, IFRD2, SLC12A4, WNT9A, RPS28, TAGAP, COX4I1, STK11IP, AFG2B, MTIF3, MARS1, GRHL1, RPLP1, BST2, PLA2G12A, HYOU1, ABTB1, GEM, FGGY, NPC1, TMEM229B, EIF3D, TMEM222, RPS6KA2, COG1, ATP5MC3, VPS33A, GCDH, SIVA1, TMEM120A, TMEM8B, RBM19, ELFN1, CCDC9, HAX1, RPP21, YIPF1, CAMK2A, ATP1A1, EEF1D, ECSIT, PHPT1, FDXACB1, TLE3, GBA1, RPS12, EIF1AD, RRS1, FGD3, UBE3D, PSMB4, AARS1, MRPL54, RITA1, MINDY4, TMEM42, BYSL, PROCR, FGF21, SNRNP40, NAPRT, COMMD9, TSPAN10, SNRPG, DIPK1B, CCDC91, CYFIP2, CLPB, TMTC4, PLCXD2, GADD45GIP1, SMPD2, TOR2A, TIMM10, ALKBH2, HMGCS2, RPLP2, GLUL, PLET1, CDKN2A, BATF3, TNFRSF1B, POLR2F, MRPS28, DYNC1H1, TMEM256, SMG9, CD274, PIM1, CSTF1, KRT81, PTGES2, MAOB, GNPTG, TSFM, PCBP1, GTF3C5, CD300A, VWF, SLC39A3, DDOST, PPDPF, COQ9, SF3B2, NOL9, SMOX, RRP8, MLYCD, CIAPIN1, TRIM27, NKIRAS2, CTNS, MYDGF, ZSCAN25, SQOR, PCGF1, YJU2, FGFBP1, PNPLA2, VPS18, PRMT5, STC2, IFI30, SP2, CDK5RAP3, PIM3, PRKCSH, SLC1A2, NUP50, LIPA, DUOXA1, MMAA, TSPAN33, LRRN4CL, NDUFA8, DHX16, NDUFA2, MREG, RPS4X, CDPF1, ETHE1, HK1, FDX2, HGS, PTGIS, SPG11, AMDHD2, GDNF, PATJ, ASIC1, LZIC, ARL4C, CBR3, UGGT1, MRPL44, COX6A2, TRIM63, SLC66A1, UCKL1, SEMA4D, RELT, DEDD2, SLC16A5, HGH1, AIF1L, FXR2, RSAD2, SNCG, ACVR2B, SPEN, ZXDC, RND2, MAN2B2, VPS16, RNASEK, PSAP, ILF3, CCDC152, KRT5, ATAD3A, TXNRD2, ATF3, RNF157, ARL8B, ZBED5, CCDC107, SCAND1, TOM1, SLC2A1, LAP3, CXCL16, TMEM147, ABHD11, BCAR3, CRLF1, TMEM38B, DNAJA3, H2BC12, CREG1, TRIB3, DHRS7, SEMA7A, BABAM2, SGF29, POLR1C, TRPT1, EIF2B5, THAP4, PLAAT3, PUS1, LCP1, SLC40A1, LMTK2, SLC6A8, DUS2, ENC1, PDCD2L, IER3, YRDC, PTTG1IP, NCAPH2, HDDC3, MSMP, PRDX6, WHAMM, SLC25A5, POP7, PRRG4, VGF, RPL36, RFC4, MRPS34, UAP1L1, GRTP1, RPS3, HS1BP3, KLF10, KLHL8, RHPN1, IFT172, RPL19, CLN8, GTPBP6, MCM3, SERPINE1, GPR84, PSTPIP1, NADK, HSPA14, SH3BP2, GNPDA1, TDRP, RETSAT, UBQLN4, RUVBL1, IL4I1, MATN4, SLC20A1, RASGEF1B, PWP1, MIMS2, NUDT1, KRT17, PTRH1, RHEBL1, DACT1, TRIT1, MYOM2, PGD, GET3, CFB, SAP30, RFC2, TATDN2, PSMA7, HEBP1, ANGEL1, DUSP4, DBP, HSD17B8, TBC1D2, ELFN2, ATP6V0E2, SPR, DCTPP1, TMEM143, TIGIT, EDA, ZPR1, ATP6V1G1, NDUFB11, HEATR1, SLC27A1, MRPL10, SNRNP200, RGS16, UQCR10, UQCRQ, UBR7, PRSS16, ELAC2, ACY1, NGDN, OIT3, VAC14, KANSL2, LRRC24, HSPE1, RPS20, SMCR8, SORCS2, IFFO1, REPIN1, XKR8, LIN37, UBE2O, PEMT, CALHM5, MEP1A, PHF23, ADRM1, INSL6, DNAI2, SMYD2, PALS2, RPS14, STX8, DDX27, UNC93A, CUTA, RASA3, RING1, RASSF5, ADCY9, USF2, ATP6V0B, MXD1, RAMP3, MRRF, SYS1, BRI3, RPS18, HDAC5, MAFK, NME1, ME3, PWWP2B, DDX39B, RUVBL2, EEF1AKMT4, HMGXB3, CTSZ, RPS15, CXXC1, ATP23, ANKRD9, DGKZ, RPP40, FBXW8, REX1BD, ACSBG1, GAREM2, SF3B5, ALOXE3, DDIT3, ACO2, TMEM248, THOP1, TNFRSF9, CRYZ, WSB2, RFLNB, XPC, TYMP, SORD, SLC38A7, CRY1, SIK1, C1QBP, DPEP1, FBXL6, POLL, PARD6A, MCF2L, ATIC, PRDX1, MRPS16, HARBI1, ICAM5, MFSD1, ANKRD33B, RPUSD4, PSCA, DOHH, MCRS1, CILK1, ID2, MTSS2, SGCA, TBCEL, TMEM265, HSCB, YPEL5, PTP4A3, MRPS18A, RELB, CBR1, DHX8, YIF1B, UNC5B, YJEFN3, OGDH, BCKDHA, FYRD1, PIP4P1, MRPL52, NOA1, ABCF2, QTRT1, CLTA, PPM1G, CYC1, NSMCE4A, PNPLA7, KCTD13, NEO1, PGAM5, WDR55, ABHD12, SEMA3G, AP1M1, NAPA, RPS9, PRMT3, GDPD1, WASHC1, RND1, NID1, MBNL3, KCNJ14, MECR, CTSK, COQ7, PSME2, GADD45B, UBTD1, ZBTB12, AFAP1, CNNM2, KRT16, OBSCN, TRIM47, AFG3L2, FOLR1, PIK3R5, WARS1, SLC11A1, SLC26A6, NRDE2, ACTA1, GSTA2, SPSB1, GATD3, MYLK2, NDUFB9, OGDHL, GPC1, ATP6V1F, RPN1, MED28, PRPS1, GPRC5D, SINHCAF, ATP5MC1, RPL9, DUSP12, ABCC4, SUN2, KRT14, TBC1D20, USP11, ARFGAP2, DTX4, MMP2, OGFR, TMEM151A, TMEM158, TEN1, NKAIN1, HHATL, RAB20, IP6K3, MCM2, RETREG2, TMEM17, NFKBIA, LAMTOR5, RPL3, FNIP2, TCHP, BDKRB1, EIPR1, COQ6, XAB2, DLGAP1, NAV2, PDXP, KLF11, ECH1, NAT9, NDUFAF6, NRF1, NOMO1, RIOX1, NFYA, HIRIP3, KRT76, ZSCAN2, ABHD14A, FBXW4, SLC47A1, GNG8, NYX, ANGPTL4, LCOR, PLBD2, ATP13A4, VNN1, EML2, PISD, EIF3K, STRADA, SAT1, NAV3, RPL12, LSM11, ATG2B, TTF2, ROGDI, PSMD4, TPGS1, PPP2R1A, SLC5A6, NEDD4L, ATP6V1A, WRAP73, SOD1, AVIL, LRP12, EEF2, ECI1, NUFIP1, SUPV3L1, TAB1, ABCF3, TAP1, RANGRF, TMX2, MTMR3, SGTA, IRF2BP2, NOP16, GADD45G, GRPEL1, RUFY4, TOMM7, CLN6, GABARAP, COX5A, PTPN22, NOB1, RAB34, S100A14, TPRA1, NPM3, STBD1, TMCO4, NSUN2, ORAI2, EXOC3, DIS3L2, GPN1, DDX39A, RNF43, ATP8B3, CEP131, LARP6, DHX37, SLC48A1, OPTN, RNF121, COA7, RAB11FIP5, DHODH, SLC37A2, MVB12A, DIPK1C, PLEKHF2, SHISA4, VPS8, HTR2A, ANGPTL6, NOL6, NABP2, DNAAF5, VCF1, CRELD2, CUEDC2, NIP7, PFKFB3, LAMC3, CEP295NL, PPARG, PRXL2A, VPS33B, MRPL11, MTG1, TRMO, SND1, NUDCD3, CLN5, PAXX, GOT1, ARMC6, HEXA, WDR73, POLD1, PLIN4, ABT1, ABCB9, RAP1GAP2, RPL37A, CDT1, GSTP1, PIR, GDE1, SLC39A6, NUDT9, AURKAIP1, PSMC5, LGALS3, ZNF496, TTLL11, SGSM3, IMMP2L, NOC4L, ALDH16A1, LAMTOR1, AWAT2, TAPBPL, SNX30, CALR, TMEM238, FASTKD4, EPS8, ARL8A, WFS1, BAP1, PDLIM1, GPN2, HEPHL1, ENTPD5, NDUFS2, LZTS2, TMEM101, PSMB6, MCM7, GSTM1, HSD3B7, GAA, ENPP2, AMZ2, SAA1, XRCC1, DYNC2I2, PCDH1, PRKRIP1, TUFM, BRI3BP, GALNT11, ADSL, RGS12, ASNS, TRNAU1AP, TRAF2, IFRD1, CPEB1, TXNRD3, ADI1, TKT, SHMT1, BAALC, HOOK2, HMGCL, YJU2B, ATP6V0D1, DHRS3, MRPL38, SQSTM1, GSS, POLR1B, SAA2, POLR3D, LEPROTL1, SURF6, FAM180A, ZHX2, TARS2, RABAC1, CPT1A, DTNB, MYBBP1A, NAT10, ARHGEF10L, TRIM36, TMEM201, HRAS, MCOLN1, SNTA1, FUCA2, EFNA1, FOXJ3, STRN4, EPB41, NR1D1, LRRC61, TAMALIN, POR, ATP5F1B, PLD3, HLX, CCDC124, MRPL57, SLC26A11, UTP25, WBP2, GGCX, CDC34, MRPL45, TYW1, DDAH2, PNPO, HAUS4, PRMT6, CACNB1, DMAP1, TAP2, SLC16A10, ACOT8, GSTA5, MKRN1, TBL3, TNFRSF21, GADD45A, SLC25A19, CNPPD1, ANKS1A, HAGH, ITPRIPL2, CTNNBL1, RPL27A, RAB5IF, N4BP2L1, MROH1, AGRP, PPIE, SPG21, NDUFB8, ALG1, RPSA, SLC3A2, CLPP, CMTR2, CAMP, BLOC1S2, INTS11, CMSS1, DNMT3L, IL1A, MDH2, DYRK3, TBC1D17, P2RX1, PIK3IP1, UBXN1, RAE1, BCL2L11, FBXO6, MMP17, MIF, CIART, QSOX2, GNE, EEF2KMT, STARD5, BCL7A, DTYMK, AVPI1, TBC1D22A, LRRC59, NXT1, ADGRB2, AHCYL2, UBA52, TMEM106A, LPO, RRP36, ADIPOR2, COX18, POLR2G, CD68, CDCA5, GATA2, CUTC, ADCK1, PMM1, EMG1, FBXO7, RPUSD2, TRAP1, TMED1, IL12RB1, IMP3, TXN2, COMMD4, TMEM202, TOMM20, MIPEP, MGAT4B, LAPTM4B, RCC1L, SELENOH, CERS1, NAGA, TGIF1, VTCN1, ATP2A3, PWP2, ALAD, GTPBP3, ODC1, GPX4, PPARGC1B, EIF1B, JUNB, PTDSS2, TINAGL1, KLK6, BHLHE41, GGA2, ELP3, PHF5A, NT5DC3, LRP4, CDK2AP2, MMP3, NR1H3, TBC1D10A, SNX8, IMPA2, ARFRP1, CCDC85B, NAGLU, RBM38, USP39, FLAD1, PDIA4, TRIM6, TXNL4A, CAD, DHPS, DEPDC7, IFIT3, PXYLP1, CTSB, OTUD3, CCDC30, DET1, CFAP298, MARCHF10, HYAL2, ERN1, CLCN7, DDX18, UCK1, INPP5A, FEZ1, MB21D2, FLCN, GSR, PANX1, PRMT1, COQ8A, KLHDC4, PACC1, BOLA1, NUDT14, UBR4, WWOX, PRKAR1B, DMXL2, EIF3F, RECQL4, FTL, OSGIN1, ITFG2, RTCB, GFER, GPANK1, MED29, SELENOO, ALG3, ZFYVE19, DTX2, ADSS1, CNBD2, GSTA1, GAB2, ERC2, DGCR6, SFMBT1, POLDIP3, MRPL9, RPL11, NDUFV1, CDK4, RPP25L, EXOSC5, ZSWIM8, GCH1, GLA, XDH, GRINA, MYBL2, FGFR1, PSMG3, CNKSR1, PTGDS, AOC1, GDF15, SLC35H1, SEPTIN1, SLC25A33, CARD19, ATG9B, AQP8, ACKR2, MTRR, METTL22, UFC1, TRARG1, RPN2, GNA13, RPL41, DYM, MAPRE2, RPS27A, ARPC5L, ALS2CL, SLC41A1, NUDT8, EMD, PPIB, METTL3, RPS29, DRC9, WDR62, THG1L, WWP2, RPL8, TMEM141, NUBPL, PLEKHM2, SRC, MVP, CAT, SRXN1, ABCC1, SMIM7, HINT2, SLC75A1, REPS1, DNAJC27, NHP2, TMEM268, SLC43A2, ETFB, DDX41, RPLP0, UTP15, EIF4A3, CNPY3, CHCHD5, PINK1, ALAS1, ARHGAP45, DPH1, MRPL27, RHOBTB2, MIEN1, ST6GALNAC4, AP3D1, CDC42SE2, DUSP2, STUB1, FAM221B, NRXN2, TECTA, ITGB2, RMP64, TBX2, MEAK7, MRPS23, PDXK, TMEM160, HSD17B10, PARL, SF3B3, FOCAD, RAP1GAP, ALDH3A1, VPS11, ASRGL1, CD320, MTLN, SSRP1, ZMYND10, ARRDC4, HYAL1, HEXB, RPL35A, UQCC2, AQP3, ACOT1, ZBTB2, MRPL58, ITGB7, WDR31, NPLOC4, SNRPD2, OTUB1, RPL39, SLC20A2, ALPL, DLK2, RPS16, POLR2H, PITPNC1, GCN1, ZC3H10, PTGS2, ATG4B, ADH5, SCRN2, PSMB3, ITPKC, PVR, IMPDH2, DPH3, SBK1, UBE2G2, EEFSEC, SMARCB1, CPOX, UBC, DIP2B, CLK3, PEX16, LIF, CISD1, VPS37B, RPL10, EXOSC4, RNH1, CITED1, SPIB, BID, PTP4A1, MICU1, ABHD6, DELE1, NTPCR, HAUS8, TBC1D13, PDE1B, SLC2A6, PSMB5, NLE1, MFSD11, ATP6V1H, ZBTB17, PAK1IP1, THOC5, GET4, NUBP1, SLC4A8, BTG3, ATP6V1C1, SPSB3, NOC2L, RDH13, AHSA1, ADAMTS7, EIF3I, FARS2, A4GALT, PDCD2, RUSC2, AP1B1, PSMG4, DUSP9, ASL, VPS51, ZMYND19, RAD9A, OXLD1, DRAP1, TTLL12, SDHAF1, TBCB, MKS1, GOT2, TRAPPC9, PIAS4, PSMD2, SERPINA11, GTF2E1, ERGIC3, PAM16, EEF1B2, CSF1R, GEMIN2, LAMTOR4, LRRC4B, TMEM132A, BDKRB2, CHTF18, MOCS1, CDK5R1, NME6, FGD6, PHOSPHO1, PLOD3, TIMM50, RPS13, CCRL2, DRG1, AFG2A, RBBP4, CDH24, NDUFA7, AIP, FBXO21, MORN1, ALS2, PER1, PIP4K2C, CSRNP1, TMEM205, EPDR1, SLC39A4, SHTN1, FAM220A, CCT7, EPHX1, NUP188, SRM, DHX34, GNS, HDAC11, NR2C2AP, CDK20, ITGB1BP1, PABPC4, UBE2T, RCHY1, MRPS24, UNC119, LRFN4, GASK1B, DAPK3, TAF5L, COPS9, WDR91, SMURF1, PER2, SIL1, PTGS1, ATXN7L2, SUMO3, ZNF423, TCIM, POLR1D, ARV1, EIF3B, LARS2, CD63, SLC15A4, STAT3, SLC35E3, TMBIM1, TUBA4A, NHLRC3, NDUFA10, TEAD4, VAT1, CCN3, ADPRH, ABHD16A, CYP1A1, FBXW9, FAM110B, RCAN1, BAX, INPP5D, EIF3G, LYSMD1, SLAMF9, PRSS36, EMC6, POLR2I, MAFG, FBXO2, FKBP11, PRMT7, TALDO1, KATNB1, PITHD1, BLTP3A, SAAL1, RHOD, IL4R, FAM50A, SRPX2, GRWD1, RPL14, COX7A2L, DCTN3, MAMDC2, BOK, XPO5, PPP1R15A, OSER1, F8A1, GABARAPL1, DHRS7B, CORO1B, SORT1, RGN, NOP9, TIMM13, EIF1, DTNBP1, TNPO2, SSR4, KCNAB2, TSEN54, CHCHD6, NCKIPSD, IL36G, RPS11, AVEN, GCAT, MRPL53, TBKBP1, COA8, SLC19A2, OLFM1, PITPNM2, COX7A2, MAPKAPK2, IGHMBP2, USE1, ZNF18, ZBTB39, SLC4A2, GLMP, SMPD1, MTFR1L, LY6D, NCBP1, MMP10, PKN1, PUF60, SRPRB, MAFF, IPO4, MRPL22, VPS72, KRT6A, FAM174C, BANF1, LRIG3, CLPTM1L, APRT, NDUFA9, PATL1, AATF, MRPS35, TOMM40L, ABLIM2, SLC39A11, HK2, SLC1A4, SLC6A9, CYTH2, GCLM, LSM3, SLC25A1, GRN, NQO1, NOS2, MRPL23, SLC22A5, POLD2, LONRF1, ARL4D, CLCN2, WRNIP1, AEN, OGFOD2, PECR, MYO16, MCRIP2, DAP3, EMC3, PLEKHH1, NEURL3, SPNS1, SMG5, CTSW, KLF5, GTF2IRD1, ETS2, MUL1, SSTR5, SLPI, EIF2B3, BRF2, SLC39A7, LYRM4, GTF2H4, FAU, SCARB2, GPS1, SMYD3, NIT2, PSMB10, RNPEP, NUP62, SPIRE1, TMED3, EFTUD2, ATP5F1E, CD151, HMGA1, TOR1A, RACK1, DPP7, RPL18, TMEM120B, MCM5, PSMD13, TMC6, CHAF1B, ELP6, THBS2, PSENEN, EEF2K, CD300LB, MRPL12, GRPEL2, DDX56, UPP1, TEDC2, ISYNA1, SLC19A1, ABCA2, CTSD, WDR74, PPAN, TRMT61A, ASGR1, NAPSA, MFGE8, ACOD1, DGAT2, UBXN6, NDUFS7, COMTD1, HMOX1, BLVRB, GLE1, ARFGEF2, ENHO, ORAI1, ZXDA, E4F1, SETD6, H2AJ, PLPP2, USP30, RXRB, MC3R, VARS1, NDUFS8, CYSTM1, CRACR2A, AHCY, GALM, RNF185, METTL1, KLHL21, TTC27, PLXDC1, BHLHE40, LIPG, CYB5A, TRAPPC2L, BCL2L15, CHD1L, GNL1, AAR2, SAMM50, MTHFD1, GEMIN5, MRTO4, CGREF1, LRRC8D, GALNS, CYP51A1, ASCC1, NOP2, PRR7, RNF19B, ESD, SLC25A28, NBAS, NUDT16L1, SDF2L1, MRI1, QDPR, PDPN, TOGARAM2, TMEM161A, RCE1, PUSL1, SCAP, BDH2, MUS81, PHLDA3, PHB1, GSTM3, MRPS6, SERAC1, F3, DDRGK1, DDT, LRRC47, RPA1, NME2, TUBGCP2, TMEM198, TXNRD1, AKIP1, PITPNM1, SPOUT1, BNIP5, GSTA4, PTPRN, TIMM23, GFUS, WDR81, COG4, CDCA7, FKBP5, SLC30A1, SYNE3, WDR12, GPATCH3, BRPF1, PRPF8, PHGDH, LRRC70, SH3TC1, LRWD1, TMEM179, SLC25A15, RPL13A, RAB3IP, GSTO2, RHBDD3, PKNOX1, STOML2, APBA3, CALR3, CCL8, ANAPC7, MRPS26, TNXB, DIS3L, UVRAG, ABHD10, SLC41A3, TOP1MT, RPL28, ITGA7, RPP14, PEBP1, IDUA, PSMB8, MAB21L3, RRP12, ATP5MC2, SERP2, FTH1, CIAO2B, QSOX1, PRPF19, SNRNP25, TMEM214, NEU1, MAD2L2, ATP6AP1, RNF31, B3GALT4, PRUNE1, TRIP6, RPS21, CTSA, RNF183, POMGNT2, ATRIP, AARSD1, TEX264, TNNT2, MAOA, PIGO, ACSF3, THEM6, ARF6, BOD1, SEPHS2, SMAD1, DNASE2, POC1A
